Paper: PMC11677665
Source: Rummagene, which extracts columns of genes from supplementary tables. Genes are given as human symbols even where the study used another organism, and not in the table's order.

Column: pharmaceuticals-17-01701.nxml-Table_2-Target
Genes (5): CD19, TNFRSF8, CD22, TNFRSF17, CD33

Column: pharmaceuticals-17-01701.nxml-Table_3-Target
Genes (5): TF, EGFR, ERBB3, TACSTD2, ERBB2
